Source: Rummagene, which extracts columns of genes from supplementary tables. Genes are given as human symbols even where the study used another organism, and not in the table's order.

Genes (895): ABCA1 ABCB9 ABHD5 ABL2 ACOT11 ACTA2 ACVR1C ACVR2A ADAM10 ADAM19 ADAMTS10 ADAMTS5 ADCY2 ADCY3 ADCY6 ADGRA3 ADGRD1 ADGRG6 ADORA2B AFAP1 AFF3 AFF4 AGFG1 AGO2 AGO3 AGPAT3 AGRN AK2 AK4 AKIRIN1 ALDH1L2 ALDH4A1 ALG9 AMD1 AMMECR1L ANK2 ANKFY1 AP5M1 APBA2 APPBP2 ARB2A ARF3 ARFGEF1 ARHGEF11 ARID1B ARID2 ARMC8 ARRDC4 ARX ASAP1 ATP10B ATP2B1 ATP5MC3 ATP8A1 ATXN10 B3GNT7 BACE1 BAHD1 BAK1 BAZ2B BBX BCL3 BCORL1 BEND3 BEND4 BEX3 BHLHE41 BICC1 BLOC1S5 BLTP1 BMI1 BMP2K BMP3 BMPR2 BRPF3 BRSK1 BRSK2 BRWD3 BTG2 BZW1 C10orf53 C11orf87 C19orf81 C1orf21 C1orf52 C2CD2 CA10 CA12 CA7 CABLES2 CABP1 CACNA1A CACNA2D3 CACNG2 CACYBP CADM1 CAND1 CAPN7 CAPZA1 CASC3 CASP8 CBFA2T3 CBFB CBX5 CCDC120 CCDC149 CCDC28B CCDC71 CCDC85C CCDC88C CCDC92 CCM2 CCN4 CCNG1 CCNJ CCNK CCNY CD2AP CDC6 CDH11 CDH5 CDIP1 CDK18 CDON CDR2L CDS1 CDS2 CECR2 CEMIP CEP135 CHIC1 CHST1 CISD2 CITED2 CKAP4 CLCN3 CLCN5 CLPP CLSTN2 CNN3 CNNM2 CNOT1 CNOT7 CNTN2 COL11A2 COL21A1 COL27A1 COLGALT2 COMMD3-BMI1 CORO1C CPD CPEB3 CPEB4 CPNE2 CREB1 CREBRF CRKL CRTC1 CSDC2 CSF1 CSRNP1 CSRP2 CTDSP2 CTDSPL CTH DAB2IP DCC DCP1A DCP2 DCPH1 DCUN1D1 DCUN1D4 DCX DDB1 DDHD1 DDI2 DENND11 DENND5B DEPDC1B DGKE DGKI DIRAS1 DIRAS2 DKK2 DLGAP3 DLK1 DLL4 DMBX1 DNAAF9 DNAJB1 DNAJC13 DOCK11 DPY19L3 DROSHA DST DTNA DTX1 DTX4 DUSP5 DYNLL2 E2F3 E2F6 E2F7 EBF3 EBF4 ECE1 EDAR EDEM3 EDRF1 EEIG1 EEPD1 EFNA2 EFNB2 EFR3A EGR3 EHD3 EHF EIF2S2 EIF5 ELAVL2 ELFN2 ELL2 ELMO1 ELOVL6 ELP6 EML1 EN2 ENAH EPB41 EPB41L1 EPB41L4A EPHB2 ERC2 ERG EYA1 EYA4 FAM133B FAM184A FAM193B FAM222A FAM78A FBLN5 FBRSL1 FBXL20 FBXO33 FBXW7 FGD6 FGF14 FIGN FKBP14 FLRT3 FNDC4 FOSB FOXN3 FOXN4 FOXP2 FOXP4 FOXQ1 FRMPD3 FRYL FUBP1 FUBP3 FUT9 FZD3 G6PC3 GAB1 GABRB1 GALNT3 GALNT5 GALNT7 GAREM1 GATA2 GATA6 GATAD2A GCC2 GCNT2 GDF6 GFPT1 GFPT2 GGA2 GHR GLRA2 GLTP GMPS GNA13 GNG12 GNS GOLGA6L10 GOLM1 GORASP1 GPAM GPATCH2L GPR135 GPR174 GPR75 GPRIN3 GRB2 GREM1 GRIK3 GRIN2B GRIN2D GRM5 GSK3B GSPT1 GSPT2 GTF2A2 GXYLT1 H3-3B H3-5 HAO1 HAPLN1 HBEGF HCN4 HECTD1 HEG1 HGF HIC1 HIP1 HIPK3 HIVEP3 HLX HMGB3 HNF4G HNRNPF HOXA10 HOXA13 HOXA5 HOXB8 HOXC6 HSPD1 HUNK HYCC1 HYCC2 ID3 IFFO2 IGLON5 IGSF3 IKZF1 IKZF2 IKZF5 ING5 INO80D INSR IPMK IPO7 IRS1 IRS4 ISL1 ITGA2 ITGA5 ITGA8 ITPKC ITSN2 JAG1 JMJD1C KAT7 KBTBD11 KBTBD8 KCMF1 KCNA1 KCNA4 KCND3 KCNJ3 KCNJ6 KCNK10 KCNK2 KCNMB4 KCNN3 KCTD16 KDM3A KDM7A KIAA0232 KIF3A KIRREL1 KITLG KLF3 KLF4 KLHDC8A KLHL31 KMT2A KMT2C KPNA3 KPNA5 KPNA6 KPNB1 KSR1 LANCL3 LASP1 LBH LCOR LDLR LEP LHX1 LIFR LIMK1 LIN28B LIN7C LMTK2 LONRF1 LOX LPCAT1 LRATD2 LRP6 LRRFIP1 LSM12 LYPD3 LYSMD3 LZTS3 MAGI3 MAN2A1 MAN2A2 MANEAL MAP2K7 MAP3K4 MAPK14 MAPK6 MAPK8IP3 MAPKAPK3 MARCHF5 MARCKS MATN3 MBD5 MBOAT2 MBTD1 MCF2L MDFI MDGA1 MDM4 MDN1 MED12L MED13 MED13L MED14 MEGF11 MEIS2 MEPCE MET MFHAS1 MGAT1 MICAL2 MICU3 MIEF1 MIER2 MIER3 MIPOL1 MKNK2 MLLT10 MMD MN1 MOB1B MOSMO MOSPD3 MPP2 MPPED2 MSANTD3-TMEFF1 MSI1 MSI2 MSL1 MTDH MTSS2 MTURN MUC19 MVB12B MYH10 MYOCD MYT1 N4BP1 NAA15 NAA50 NABP1 NACC2 NALF2 NAV2 NBEAL1 NCAM1 NCAN NCBP3 NCOA1 NCOA7 NCS1 NDST1 NDUFS4 NEBL NEDD4 NEK6 NEMP2 NEO1 NETO1 NEURL1B NEURL4 NEUROD6 NF1 NFAT5 NFE2L2 NFIA NFIB NGFR NHS NIPAL4 NIPBL NKX3-2 NLN NOL4 NOVA1 NPEPPS NPTX1 NPTXR NR1D2 NR2F2 NR2F6 NR5A2 NRARP NRBF2 NREP NRK NRP2 NRXN1 NSD1 NT5C1A NTN1 NUS1 NXF1 NXT2 OAF ONECUT2 ORC5 OSBPL10 OSER1 OTULIN OTX2 P2RY2 PAIP2 PAIP2B PALM2AKAP2 PANK1 PAPPA PAPSS2 PARD6B PAX6 PAX9 PCDH9 PCGF3 PCNX1 PDE10A PDE3A PDE3B PDE7B PDE8B PDGFRA PDHX PDIA5 PDPK1 PDS5B PEAK1 PEDS1 PEDS1-UBE2V1 PEG10 PELI2 PELI3 PFKM PGAP1 PGM2L1 PHB1 PHGDH PHLPP2 PIK3CA PITPNM2 PKIA PKIB PLAA PLAG1 PLCE1 PLCL2 PLEKHH1 PLEKHH2 PLK2 PLPP3 PLPPR1 PLPPR5 PNISR PNRC2 POGLUT1 POGZ POM121C POU2F3 PPARG PPFIA2 PPIF PPIG PPM1E PPME1 PPP1CC PPP4C PPP4R2 PRDM16 PRICKLE1 PRKD1 PRKX PRMT8 PRPF19 PRR12 PSEN1 PTCHD1 PTGDR PTGER3 PTGFRN PTGR3 PTPN5 PTPN9 PTPRT PURA PXN QKI RAB11FIP1 RAB20 RAB33B RAB39B RAB4A RAD54L2 RALGAPA2 RAP1B RAPGEF2 RARA RASA2 RBPMS2 RCAN2 RELN RERE RESF1 RETREG3 RGL2 RGPD4 RGPD6 RGS17 RGS6 RIMS3 RIPOR2 RLIM RNF141 RNF144A RNF38 RNGTT RNPEPL1 RO60 ROR1 RORA RPGRIP1L RPL36A-HNRNPH2 RPN1 RPS6KA5 RPS6KB1 RREB1 RSBN1L RSPO3 RUFY3 RUNX1 RXRA RYBP SALL4 SAMD10 SAMD12 SAR1A SATB2 SCAI SCN1A SCN3B SEC22A SEC24A SEC61A1 SEMA6A SEMA6D SEMA7A SERBP1 SERTAD2 SFPQ SFRP1 SFXN2 SGMS1 SGPP1 SH2D3C SH3BGRL2 SH3RF1 SHE SHH SHISA6 SHOC2 SIK1 SIPA1L3 SKOR1 SLC10A7 SLC16A1 SLC16A10 SLC22A23 SLC24A4 SLC25A16 SLC30A7 SLC35F1 SLC35F3 SLC38A4 SLC39A11 SLC39A13 SLC5A3 SLC6A1 SLC6A6 SLC7A11 SLC7A14 SLC8A1 SLC9A7 SLIT2 SLITRK3 SMAD2 SMAD5 SMAD9 SMG1 SMIM14 SMPD3 SMURF2 SNAI1 SNAP25 SNX12 SNX18 SOCS5 SOCS6 SORL1 SOS1 SOWAHA SOX11 SOX7 SP1 SP2 SPATA2 SPINDOC SPRY2 SPTBN1 SPTLC2 SPTY2D1 SREK1 SRGAP2 SRL SRPK2 SRSF1 SRSF9 SS18 SS18L1 ST6GALNAC3 ST8SIA4 STAB2 STAC STAG1 STIM2 STIMATE STK24 STK32B STK35 STK39 STK40 STOX2 STRN4 SUCO SURF4 SUZ12 SV2A SYDE1 SYNRG SYT1 SYT2 SZRD1 TAL1 TAOK1 TBC1D22B TBC1D4 TBC1D9B TCEANC2 TCF4 TCIM TEAD1 TET1 TFDP2 TGFBR1 TGFBR3 TGOLN2 THAP1 THOC1 THRB TIAL1 TLK2 TLNRD1 TMBIM6 TMCC1 TMED5 TMEFF1 TMEM120B TMEM123 TMEM132E TMEM151B TMEM167A TMEM170A TMEM170B TMEM229A TMEM25 TMEM266 TMEM64 TMSB10 TMX1 TNIK TNPO1 TNR TNRC18 TNRC6B TPD52L2 TRAF3 TRAPPC8 TRERF1 TRIM23 TRIP4 TRMT2A TRPV3 TSC1 TSTD2 TTC28 TTC39A TXLNG UAP1 UBE2E2 UBE2E3 UBE2F UBE2N UBE2NL UBE2V1 UBE2W UBN2 UBR1 UBR5 UBXN7 UGT8 ULK1 UNC13C UNC80 UNKL UPF1 URGCP USP42 USP46 USP49 UST VANGL1 VANGL2 VASH2 VAT1L VAV3 VEGFC VWC2L WASHC4 WBP1L WDFY2 WDR7 WDTC1 WEE1 WIPF2 WNK1 WNK3 WNT3A WSB1 XPR1 YPEL2 YPEL3 YWHAB ZBTB34 ZBTB37 ZBTB39 ZBTB42 ZC3H12B ZC3H12C ZCCHC24 ZFHX3 ZFHX4 ZFP36L1 ZFP36L2 ZHX1 ZKSCAN2 ZMAT3 ZMYM4 ZNF280C ZNF385A ZNF385D ZNF395 ZNF462 ZNF608 ZNF618 ZNF638 ZNF652 ZNF704 ZNF800 ZNF827 ZZZ3
Column: 41467_2019_8390_MOESM6_ESM.xlsx-TargetScan7-Unnamed_0
Caption: Supplementary Data 3

Genes (446): ACTL6A AKAP8 AKAP8L APBB1 ARID4A ARID4B ARID5A ARID5B ARRB1 ASH1L ASH2L ASXL1 ASXL2 ATF2 ATG5 ATG7 ATM ATXN3 ATXN7 ATXN7L3 AURKA AURKB AURKC AUTS2 BAP1 BAZ1B BAZ2A BCL6 BCOR BEND3 BRCA1 BRCA2 BRCC3 BRD1 BRD7 BRD8 BRMS1 BRMS1L BRPF1 BRPF3 C6orf89 CAMK1 CAMK2D CARM1 CBX8 CCNB1 CDC73 CDK1 CDK2 CDK9 CDY1 CDY1B CDY2A CDY2B CDYL CHD3 CHD4 CHD5 CHEK1 CHTOP CLOCK COMMD3-BMI1 COPRS CPA4 CREBBP CRTC2 CTBP1 CTCF CTCFL CTNNB1 CTR9 CUL4B CXXC1 DAXX DCAF1 DDB1 DDB2 DMAP1 DMRTC2 DNMT1 DNMT3B DOT1L DPPA2 DPY30 DR1 DTX3L DYDC1 DYDC2 EED EHMT1 EHMT2 EID1 ELK4 ELP3 ELP4 ENY2 EP300 EP400 EPC1 EYA1 EYA2 EYA3 EZH1 EZH2 FBL FBLL1 FLCN FMR1 FOXP3 GATA2 GATA3 GCG GFI1 GFI1B GTF3C4 H1-2 H1-3 H1-4 H1-5 HASPIN HAT1 HCFC1 HDAC1 HDAC10 HDAC11 HDAC2 HDAC3 HDAC4 HDAC5 HDAC6 HDAC7 HDAC8 HDAC9 HIPK4 HLCS HMG20B HMGA2 HNF1A HOPX HSF4 HUWE1 IL1B ING3 ING4 ING5 IRF4 ISL1 IWS1 JADE1 JADE2 JADE3 JAK2 JARID2 JDP2 JMJD1C JMJD6 KANSL1 KANSL2 KANSL3 KAT14 KAT2A KAT2B KAT5 KAT6A KAT6B KAT7 KAT8 KDM1A KDM1B KDM2A KDM2B KDM3A KDM3B KDM4A KDM4B KDM4C KDM4D KDM5A KDM5B KDM5C KDM5D KDM6A KDM6B KDM7A KDM8 KMT2A KMT2B KMT2C KMT2D KMT2E KMT5A KMT5B KMT5C LDB1 LEF1 LEO1 LIF LOXL2 LPIN1 MACROH2A1 MAP3K12 MAP3K7 MAPK3 MAPK8 MBD3 MBIP MCRS1 MEAF6 MECOM MECP2 MED24 MEN1 METTL8 MORF4L1 MORF4L2 MRGBP MSL1 MSL2 MSL3 MT3 MTA1 MTA2 MTA3 MTF2 MTHFR MUC1 MYB MYOCD MYOD1 MYOG MYSM1 NAA50 NAA60 NACC2 NAP1L2 NCOA1 NCOA2 NCOA3 NCOR1 NEK11 NELFA NELFE NIPBL NOC2L NOS1 NR1H4 NSD1 NSD2 NSD3 OGA OGT OTUB1 PADI2 PADI4 PAF1 PAGR1 PAX5 PAX7 PAXBP1 PAXIP1 PCGF1 PCGF2 PER1 PER2 PHB1 PHC1 PHF1 PHF19 PHF2 PHF20 PHF21A PHF8 PIH1D1 PIM3 PINK1 PIWIL2 PKN1 PML POLE3 POLE4 PPARGC1A PPM1F PPP5C PRDM12 PRDM13 PRDM14 PRDM16 PRDM2 PRDM4 PRDM5 PRDM6 PRDM7 PRDM8 PRDM9 PRKAA1 PRKAA2 PRKCA PRKCB PRKCD PRKD1 PRKD2 PRMT1 PRMT2 PRMT3 PRMT5 PRMT6 PRMT7 PRMT8 PWP1 PYGO2 RAG1 RAPGEF3 RBBP4 RBBP5 RBBP7 RBM14 RCOR1 REST RING1 RIOX1 RLF RNF168 RNF2 RNF20 RNF40 RNF8 RPS6KA4 RPS6KA5 RTF1 RUVBL1 RUVBL2 RYBP SALL1 SAP130 SAP18 SAP30 SAP30L SART3 SATB1 SET SETD1A SETD1B SETD2 SETD3 SETD6 SETD7 SETDB1 SETDB2 SETMAR SFPQ SGF29 SIN3A SIN3B SIRT1 SIRT2 SIRT3 SIRT6 SIRT7 SKI SKIC8 SKP1 SLK SMAD4 SMARCA4 SMARCAD1 SMARCB1 SMYD1 SMYD2 SMYD3 SNAI2 SNCA SNW1 SPI1 SRCAP SREBF1 SUDS3 SUPT3H SUPT6H SUPT7L SUV39H1 SUV39H2 SUZ12 TADA1 TADA2A TADA2B TADA3 TAF1 TAF10 TAF12 TAF1L TAF5 TAF5L TAF6L TAF7 TAF9 TBL1X TBL1XR1 TBL1Y TCF21 TCF3 TERT TET1 TET2 TET3 TGFB1 TP53 TRIM16 TRIM37 TRIP12 TRRAP TWIST1 UBE2A UBE2B UBE2E1 UBE2N UBE2U UBR2 UBR5 UCN UHRF1 UIMC1 USP15 USP16 USP17L2 USP21 USP22 USP27X USP3 USP34 USP49 USP51 UTY VEGFA VRK1 WAC WBP2 WDR5 WDR75 WDR82 XBP1 YEATS2 YEATS4 ZNF304 ZNF335 ZNF451 ZNHIT1
Column: 41467_2019_8390_MOESM8_ESM.xlsx-Sheet1-GO_001657
Caption: and that this was mediated by its downregulation of the chromatin repressors BMI1 and SUZ121**5**  Supplementary Data 5

Genes (551): AEBP2 AJUBA AKIRIN2 ALX1 ANKRD2 ANKRD33 ARHGAP35 ASCL3 ASXL1 ASXL2 ATF2 ATF7 ATN1 AURKB BACH2 BCL6 BCL6B BCOR BHLHE41 BMI1 BMP2 BMP4 BMP6 BRMS1 BTG2 C1QBP CALR CAV1 CBFA2T3 CBX2 CBX6 CBX7 CBX8 CC2D1A CC2D1B CD36 CDC73 CDKN1C CDX2 CDX4 CEBPA CELA1 CHCHD3 CHD4 CIC CIRSR CNOT2 COMMD3-BMI1 COPS2 COQ7 CREBBP CREBRF CRY1 CRY2 CRYM CTBP1 CTBP2 CTNNB1 CTNNBIP1 CTR9 CUX1 CUX2 DAB2IP DACH1 DAXX DCAF1 DDIT3 DDX20 DDX5 DICER1 DLG1 DLL4 DLX1 DLX2 DLX4 DMAP1 DMRT1 DNAJA3 DNAJB5 DNAJC17 DNMT1 DNMT3A DNMT3B DR1 DRD3 DUSP22 DUSP26 E2F1 E2F6 E2F7 E2F8 E4F1 EDN1 EDNRB EFNA1 EGR1 EHMT1 EHMT2 EID1 EID2 ELANE ELK4 ELP2 EN1 ENG ENO1 EP300 EPAS1 ESX1 EZR FERD3L FEZF2 FOXA1 FOXA2 FOXH1 FOXL2 FOXP2 FOXP3 FOXP4 GATAD2A GBP6 GCFC2 GFI1 GLI2 GLI3 GLIS1 GLIS2 GLIS3 GPS2 GSC GZF1 H1-2 H1-3 H1-4 H1-5 HAND1 HBE1 HBG2 HBZ HCFC1 HCFC2 HCLS1 HDAC1 HDAC10 HDAC2 HDAC3 HDAC4 HDAC5 HDAC9 HDGF HES1 HES3 HES5 HES7 HEXIM2 HEY1 HEY2 HEYL HHEX HIC1 HIF1A HINFP HIPK3 HIVEP1 HJV HMGA2 HMGB1 HMX1 HNF1A HNF1B HNRNPA2B1 HNRNPAB HNRNPK HOXA2 HOXA7 HOXB3 HOXB4 HOXC8 HOXD8 HOXD9 HSBP1 HSF1 HSF4 ID1 ID2 ID3 ID4 IFI16 IFI27 IFNG IFT172 IFT54 IGBP1 IGHMBP2 IL1B INS INSM1 IRF2 IRF2BP1 IRF2BP2 IRF2BPL IRF3 IRF7 IRF8 ISL1 ISX JARID2 JAZF1 JUN JUNB JUND KANK2 KDM2B KDM5A KLF10 KLF12 KLF16 KLF17 KLF4 KLF5 KMT5A LEF1 LEP LILRB4 LMCD1 LMO1 LPIN1 LRP8 MACROH2A1 MAEL MAF MAP2K5 MAPK10 MBD2 MBD3L1 MBD3L2 MBD3L5 MED1 MED13 MED25 MEPCE MLX MLXIPL MOSPD1 MSC MTA2 MTDH MXD1 MYOCD MYPOP MZF1 NACC2 NCOR1 NCOR2 NEDD4 NEDD4L NELFA NELFB NELFE NEUROG3 NFATC1 NFATC2 NFATC3 NFATC4 NFE2L3 NFIA NFIB NFIC NFIL3 NFIX NFKB1 NFKB2 NFX1 NFXL1 NIPBL NKAP NKX2-1 NKX2-5 NKX6-1 NOC2L NODAL NOG NOTCH1 NOTCH2 NOTCH3 NPAS1 NR1D1 NR1H2 NR1H3 NR1H4 NR2C1 NR2E1 NR2E3 NR2F1 NR2F2 NR4A2 NR4A3 NR6A1 NRARP NRIP2 NSD1 NSD2 OLIG2 OLIG3 ORC2 OSR1 OSR2 OTUD7B OVOL1 PAF1 PAWR PAX2 PAX3 PAX4 PAX5 PAX6 PCBP3 PCGF2 PCNA PDE2A PDX1 PEG3 PER1 PER2 PER3 PEX2 PHB1 PHF14 PHF19 PITX2 PKIA PKIG PLK1 PLK3 POU1F1 POU3F3 POU4F1 POU4F2 POU5F1 PPARA PPARD PPARG PPID PPM1A PPP1R13L PPP1R15A PPP2CA PRDM1 PRDM13 PRDM5 PRKN PRMT6 PROP1 PROX1 PROX2 PRRX1 PSEN1 PSEN2 PSMD10 PTCH1 PTH PURB RARA RARB RARG RB1 RBBP7 RBBP8 RBL1 RBM15 RBPJ RCOR1 RCOR2 RECQL5 REL RELA RELB REST RFC1 RFX5 RIOX2 RIPPLY1 RIPPLY2 RITA1 RLIM RNF2 RNF8 RTF1 RUNX3 RYBP SALL4 SAMD11 SAP130 SAP30 SATB2 SCGB1A1 SCRT1 SCRT2 SETDB1 SIN3A SIN3B SIRT1 SKOR1 SKOR2 SMAD2 SMAD3 SMAD4 SMAD7 SMURF2 SMYD2 SORBS3 SOX17 SOX18 SPDEF SQSTM1 ST18 STAT1 STAT3 STAT6 STRAP STRN3 SUDS3 SUPT4H1 SUPT5H SUV39H1 SUV39H2 SUZ12 TAF3 TAF7 TAL1 TBL1X TBL1XR1 TBX1 TBX15 TBX18 TBX2 TBX20 TBX22 TBX3 TBX6 TBXT TCEAL1 TCERG1 TCF21 TCF3 TCF4 TCF7 TCF7L2 TCP10L TDG TFAP2A TFAP2B TFAP2C TFCP2L1 TGFB1 TGIF1 TGIF2 THRA THRB TIMELESS TLE1 TLE4 TMBIM6 TMPRSS6 TNF TP53 TP73 TPR TRAF6 TRIM27 TRIM28 TRIM29 TRPS1 TRPV1 TRPV4 TSC22D3 TWIST1 TWIST2 TXN UBA52 UBB UBC UBE2D1 UBE2D3 UBE2I USP2 USP3 VAX1 VAX2 VDR VEGFA VHL VLDLR VPS72 WFS1 WNT10B WT1 WWC1 WWP2 WWTR1 XBP1 XPO1 YBX1 YLPM1 YY1 YY2 ZBED6 ZBTB14 ZBTB16 ZBTB20 ZBTB42 ZEB1 ZEB2 ZFP36 ZFP90 ZFPM2 ZGLP1 ZGPAT ZHX1 ZMYND8 ZNF136 ZNF148 ZNF157 ZNF174 ZNF177 ZNF189 ZNF202 ZNF205 ZNF217 ZNF254 ZNF280B ZNF280D ZNF281 ZNF296 ZNF345 ZNF350 ZNF354A ZNF354B ZNF366 ZNF382 ZNF431 ZNF451 ZNF496 ZNF536 ZNF564 ZNF567 ZNF593 ZNF649 ZNF675 ZNF746 ZNF8
Column: 41467_2019_8390_MOESM8_ESM.xlsx-Sheet1-GO_0000122
Caption: and that this was mediated by its downregulation of the chromatin repressors BMI1 and SUZ121**5**  Supplementary Data 5

Genes (151): ARID5B ASXL1 ASXL2 ATF2 AURKB BCL6 BCOR BEND3 BMI1 BRMS1 BRMS1L CBX8 CDC73 CHD4 COMMD3-BMI1 CREBBP CTBP1 CTCF CTNNB1 CTR9 DAXX DCAF1 DMAP1 DNMT1 DNMT3B DR1 EED EHMT1 EHMT2 EID1 ELK4 EP300 EPC1 EZH1 EZH2 FLCN FOXP3 GATA2 GATA3 GFI1 GFI1B H1-2 H1-3 H1-4 H1-5 HCFC1 HDAC1 HDAC10 HDAC2 HDAC3 HDAC4 HDAC5 HDAC7 HDAC8 HDAC9 HMGA2 HNF1A HOPX HSF4 IL1B ISL1 JARID2 JDP2 KAT5 KDM1A KDM2B KDM5A KDM5C KMT5A LEF1 LPIN1 MACROH2A1 MBD3 MECP2 MEN1 MTA2 MTF2 MYB MYOCD NACC2 NCOA2 NCOR1 NELFA NELFE NIPBL NOC2L NR1H4 NSD1 NSD2 PAF1 PAX5 PCGF2 PER1 PER2 PHB1 PHF19 PHF21A PRDM13 PRDM14 PRDM16 PRDM5 PRMT5 PRMT6 RBBP7 RCOR1 REST RNF168 RNF2 RNF8 RTF1 RYBP SALL1 SAP130 SAP30 SATB1 SETDB1 SFPQ SIN3A SIN3B SIRT1 SIRT2 SIRT7 SKI SMAD4 SMARCA4 SMYD2 SNAI2 SNCA SNW1 SPI1 SREBF1 SUDS3 SUV39H1 SUV39H2 SUZ12 TAF7 TBL1X TBL1XR1 TCF21 TCF3 TGFB1 TP53 TRIM37 TWIST1 UHRF1 USP3 VEGFA XBP1 YEATS2 ZNF451 ZNHIT1
Column: 41467_2019_8390_MOESM8_ESM.xlsx-Sheet1-001657_0000122
Caption: and that this was mediated by its downregulation of the chromatin repressors BMI1 and SUZ121**5**  Supplementary Data 5

Genes (1086): AAK1 ABCA2 ABHD17C ABHD2 ABHD3 ABR ACAA2 ACOX1 ACSL1 ACTB ADAM23 ADGRA2 ADI1 ADIPOR2 AFF3 AFF4 AGFG1 AGO1 AGO2 AGO3 AGPS AGRN AHCYL1 AHR AIDA AIF1L AK3 AK4 AKAP19 AKAP6 AKIRIN1 AKR7A2 AKT1S1 AKT2 AKT3 ALCAM ALDH6A1 ALG9 AMER2 AMMECR1 AMOTL1 AMPD3 ANAPC7 ANK1 ANKFY1 ANKRD13A ANKRD50 ANKRD52 ANTXR2 ANXA11 ANXA5 ANXA7 AP1G1 AP1M2 AP3M1 APBB2 ARB2A ARF6 ARFGEF2 ARFGEF3 ARFIP1 ARHGDIA ARHGEF3 ARHGEF4 ARIH1 ARK2C ARL5A ARPP19 ASCC2 ASIC1 ASPA ASXL2 ATF7IP ATL3 ATMIN ATP11A ATP6V0A2 ATP6V0E1 ATP6V1G1 ATP7A ATPAF1 ATRX B3GALT1 B4GALNT3 B4GALT1 BACE1 BACH2 BAHD1 BAZ2B BCL2L11 BEND3 BICC1 BICD1 BLOC1S6 BMP3 BMP6 BMPR1A BMPR1B BPNT2 BRD4 BRWD1 BRWD3 BSN BTAF1 BTBD10 C11orf87 C1GALT1 C1QL3 C1orf198 C21orf91 C2orf68 C3orf38 C3orf70 C4orf46 CACNA2D1 CACNB2 CACNB4 CADM1 CADM2 CAMTA2 CAPN2 CAPN6 CAPZA1 CASC3 CASK CASTOR2 CBFB CBLN2 CBLN4 CBX5 CCDC117 CCDC177 CCDC28A CCDC50 CCDC6 CCDC88A CCND2 CD164 CD276 CDC27 CDC42BPA CDC6 CDC73 CDH11 CDK13 CDK18 CDK4 CDON CDR2L CDYL2 CEBPG CELSR3 CEP350 CERS2 CERT1 CFL2 CGN CGRRF1 CHD1 CHIC1 CHMP2B CHODL CHP1 CHST1 CHSY1 CLIC5 CLOCK CMTM6 CNGA3 CNN3 CNOT2 CNOT7 CNTN1 CNTN3 CNTNAP5 COBLL1 COL12A1 COPZ1 COTL1 CPNE5 CPNE8 CPT1A CREB1 CREB3L2 CREBRF CRTC1 CRTC3 CSDE1 CSNK1G2 CSTF2 CSTF3 CTDSP2 CTDSPL CTNS CTSH CUL4A CUL5 CWC22 CYLD DAB2 DCAF12L1 DCHS1 DCP1A DCTN4 DCUN1D3 DCUN1D5 DDI2 DDX6 DENND11 DENR DEPTOR DESI2 DHCR24 DHX40 DIAPH1 DIAPH2 DICER1 DIP2B DIXDC1 DLGAP2 DMD DMXL1 DNAAF9 DNAJB12 DNER DONSON DPY19L1 DPY19L3 DPYSL5 DTNA DUSP15 DUSP18 DUSP6 DYM DYNC1LI2 DYRK1A DYRK2 DZIP1 E2F6 EBF1 EBF3 ECE1 ECPAS EDC3 EDEM1 EDNRB EEA1 EFCAB14 EFHD2 EGR1 EGR2 EIF3J ELAPOR2 ELK3 ELK4 ELL2 ELOC ELOVL5 EMD EML5 EML6 EN2 ENOX1 ENPP4 ENTPD5 ENTPD7 EPB41L3 EPHA3 EPHA7 EPHX4 EPN2 ERC2 ERF ERMP1 ERN1 ESRP1 ESYT2 ETF1 ETNK1 ETNK2 ETS1 ETV1 ETV3 EXTL2 EXTL3 EYA1 EYA2 EYA3 EYA4 EZH2 F11R FAM107B FAM135B FAM177A1 FAM199X FAM20B FAM219B FAM222B FAM53B FAM78A FAM89A FAR1 FARP1 FBRSL1 FBXL4 FBXL7 FBXO28 FBXO30 FEM1B FHIP1A FKBP15 FKBP1B FLOT2 FMC1-LUC7L2 FNBP1L FNDC10 FOXK2 FOXQ1 FRMD4A FRMD4B FRRS1L FSD1 FSD1L FSTL1 FSTL3 FSTL4 FZD5 FZD8 G3BP1 GABRA6 GABRB1 GALNT1 GALNT13 GALNT4 GAREM2 GAS1 GAS2 GCH1 GCN1 GDAP2 GGA1 GGA2 GIGYF1 GIT2 GJA9 GJC1 GK5 GLCE GLI3 GLT8D1 GLTP GMCL1 GNA13 GNAQ GNS GOLM2 GOLT1B GPC4 GPM6B GPR22 GPR37 GPR50 GPR85 GPRIN3 GRIA2 GRID1 GRID2 GSS GUCD1 GXYLT1 GZF1 HBP1 HDAC4 HDAC5 HDLBP HELZ HEPACAM HIC1 HIPK1 HIPK3 HLF HMGXB4 HOOK3 HOXA13 HOXD11 HRH1 HS1BP3 HTR2C IAPP ICMT IDE IFFO2 IGF2R IL11 INF2 ING1 INTU IPCEF1 IPMK IPO11 IQGAP1 IRF2BP2 IRGQ ISG20L2 IST1 ISY1-RAB43 ITGA11 ITPR3 ITPRIP JADE1 JAG1 JAKMIP1 JAKMIP3 JAM2 JAZF1 JPH1 KANK1 KANK4 KATNBL1 KCNH1 KCNJ12 KCNJ3 KCNJ6 KCNK10 KCNK2 KCNK3 KCNK9 KCNQ5 KCNV1 KCTD12 KCTD8 KDELR2 KDM1B KDM5A KIAA0408 KIAA1671 KIAA1958 KICS2 KIF21B KIF5A KLF13 KLF16 KLF4 KLF6 KLHL17 KLHL24 KLHL28 KLHL42 KRAS KRR1 LAMC1 LANCL3 LARP1 LARP4B LCLAT1 LCOR LCP1 LEMD3 LHX2 LHX9 LIMA1 LIMCH1 LIN28B LIPE LITAF LMAN2L LMBRD2 LMF2 LMNB1 LMTK2 LONRF1 LPCAT2 LPCAT3 LPIN1 LPP LRFN1 LRIG1 LRP10 LRP6 LRRC1 LRRC40 LRRC57 LRRC58 LRRC7 LRRC75A LUC7L2 LYPD6 LYSMD3 LZIC MACF1 MACROD2 MAGI2 MAGT1 MAN2A1 MAP1B MAP2K4 MAP3K3 MAP7 MAPK10 MAPK14 MAPK4 MAPK7 MAPRE1 MARCHF6 MARCHF7 MARCHF8 MARK1 MATCAP2 MATN2 MBLAC2 MBOAT2 MCCC2 MCUR1 MDC1 MDGA1 MECOM MECP2 MED12L MED26 MEF2A METAP2 MGA MGAT4A MICAL2 MID1 MIGA1 MINAR1 MIPOL1 MITF MLLT1 MLLT3 MMD2 MMP16 MMP2 MN1 MORC4 MPC1 MTDH MTF1 MTF2 MTMR12 MTMR3 MTMR6 MTPN MTX3 MYADM MYB MYCBP MYH10 MYH9 MYLIP MYNN MYO10 MYO1C MYO5A MYO9B MYORG MYRIP MYZAP NAB1 NACC1 NACC2 NAMPT NAPEPLD NAV1 NAV2 NAV3 NBEAL2 NCKIPSD NCOA2 NCOR2 NDFIP1 NDFIP2 NEDD4L NEFM NEGR1 NEK6 NEK9 NEMP1 NEURL1B NEUROD1 NEUROG3 NFASC NFIA NFIB NFIC NFIX NHSL2 NHSL3 NKAIN2 NLGN4X NOL4 NPLOC4 NPTN NR3C1 NR3C2 NR5A2 NRP1 NT5M NUDT3 NUDT4 NUFIP2 NUP58 NWD2 NXT2 OGFOD3 OGFRL1 OLFM3 ONECUT3 OSBP OSBP2 OSBPL11 OSBPL3 OSBPL5 OSBPL6 OTUD1 OTUD3 OTUD4 OXSR1 P2RX7 P4HA1 P4HA2 PAG1 PALM2AKAP2 PALS1 PAPOLG PAPPA PAPSS2 PAQR8 PARP16 PARP8 PBX3 PCARE PCDH8 PCGF5 PCSK6 PCYOX1 PDCD10 PDCD6 PDE10A PDE2A PDE3B PDE4A PDE4D PDE7A PDE7B PDGFA PDK2 PDXK PDZD2 PEA15 PEG3 PGRMC2 PHACTR2 PHC2 PHF6 PHLDB1 PI4K2B PIAS1 PID1 PIEZO2 PIK3C2A PIK3CA PITPNA PITPNM3 PJA2 PLAGL2 PLCXD3 PLD5 PLEKHA6 PLEKHF2 PLEKHH1 PLEKHM3 PLIN3 PLOD2 PLXNA2 PLXNA3 PLXNB2 PMEPA1 PNN POC1B-GALNT4 PODXL POFUT3 POGK POLR3G POTEI PPARGC1B PPM1A PPM1F PPM1L PPP1R13L PPP1R9A PPP2R5E PPP4R1 PPP6R2 PPTC7 PRICKLE2 PRKAA2 PRKAG2 PRKD1 PRKG1 PRLR PROX1 PRPF40A PRR14L PRRC1 PSMB5 PSMD5 PTBP1 PTBP2 PTBP3 PTER PTGFRN PTGR3 PTPN1 PTPN12 PTPN9 PTPRD PURA PURB QDPR QKI QRICH1 QSER1 RAB10 RAB11A RAB14 RAB27A RAB2A RAB34 RAB43 RAB4A RAB9B RAD17 RAD54L2 RAF1 RALA RALGDS RALGPS1 RALGPS2 RANBP10 RAP1B RAP2A RAP2B RAP2C RAPGEF1 RAPGEF2 RASAL2 RASGEF1A RASL10B RASSF8 RAVER1 RAVER2 RBM20 RBM24 RBM33 RBMS1 RBMS3 RCOR1 REEP1 RELA RERE RFFL RFX1 RFX3 RGS9 RHBDL3 RHOG RHOQ RHOU RICTOR RIMBP2 RLIM RNF11 RNF144A RNF213 RNF216 RNF217 RO60 ROCK1 ROCK2 RPIA RPS6KB1 RRAGD RRBP1 RRM2B RSBN1L RSRC2 RTCB RUBCN RUFY2 RWDD4 RXRA RYBP RYK RYR1 RYR2 RYR3 SAMD12 SAMD4B SAP30L SAR1B SART3 SASH1 SBK1 SCAMP2 SCD SCML4 SCN4B SCN7A SDAD1 SDC2 SDCBP SDK1 SEC61A2 SEC62 SELENOI SEMA4F SEMA6A SEMA6C SEMA6D SEPTIN11 SERINC2 SERP1 SERTAD3 SERTAD4 SESTD1 SETBP1 SFMBT2 SFXN2 SGCD SGIP1 SGSM2 SH2B3 SH3BP5L SHH SHISAL1 SHROOM3 SIGMAR1 SIRT1 SIX4 SKIC3 SLAIN2 SLBP SLC10A7 SLC15A4 SLC16A1 SLC16A13 SLC16A14 SLC19A2 SLC1A4 SLC25A20 SLC25A25 SLC27A1 SLC30A4 SLC31A2 SLC35A1 SLC35F5 SLC39A9 SLC41A2 SLC43A2 SLC44A5 SLC48A1 SLC4A7 SLC50A1 SLC6A5 SLC71A1 SLC71A2 SLC7A14 SLC7A8 SLC9A6 SLITRK6 SLK SLMAP SMARCAD1 SMARCC1 SMCHD1 SNCAIP SNIP1 SNRPB2 SNX13 SNX18 SNX30 SNX6 SNX9 SOCS3 SORD SOS1 SOX12 SP1 SP2 SP3 SPAG9 SPECC1L SPINDOC SPOCK1 SPOPL SPRED2 SPRY1 SPRY2 SPTLC2 SREK1 SREK1IP1 SRGAP3 SRSF6 SSH3 STAC STAG2 STAT3 STEAP2 STIMATE STK35 STK4 STOM STON2 STOX2 STRN STRN3 STT3A SUB1 SUCLG2 SUGT1 SURF4 SUSD6 SYT11 TACC1 TACC2 TAFA2 TANC2 TARBP1 TBC1D1 TBC1D13 TBC1D14 TBC1D5 TBC1D9B TCF20 TCF3 TCTA TDRP TEAD1 TENT4B TET1 TEX261 TFDP2 THAP2 THEM6 THOP1 THRB THSD7B THUMPD3 TIA1 TIAL1 TIPRL TJP1 TLL1 TLL2 TMCC3 TMED1 TMED7 TMED8 TMEM109 TMEM129 TMEM134 TMEM168 TMEM178B TMEM181 TMEM184B TMEM198 TMEM229A TMEM248 TMEM263 TMEM267 TMEM41A TMEM87B TNKS TOB2 TOR1AIP2 TOR3A TOX TPD52L2 TPP2 TPST2 TRABD TRAF3 TRAM2 TRIM2 TRIM45 TRIM71 TRIM9 TRPS1 TSHZ2 TSN TSPOAP1 TTC3 TTC9 TTL TUB TUBG1 TXLNA TXNDC5 UACA UBA6 UBE2B UBE2O UBE2V2 UBE2W UBL3 UBOX5 UBR3 UBXN2A UGGT1 UGT8 ULK2 UNC119B USF3 USP14 USP2 USP24 USP37 USP48 VAMP3 VANGL1 VANGL2 VAT1 VAT1L VCF1 VDAC2 VDAC3 VDR VGLL4 VPS13A VPS37B VSNL1 WAPL WDFY1 WIPF1 WIPF2 WIPF3 WWC3 XKR4 XKR6 XKR7 XPO4 XYLT1 YEATS2 YIPF6 YOD1 YTHDF1 ZBED4 ZBTB16 ZBTB18 ZBTB20 ZBTB39 ZBTB5 ZBTB7A ZBTB7B ZBTB7C ZCCHC14 ZCCHC24 ZDHHC14 ZDHHC17 ZDHHC20 ZDHHC3 ZDHHC7 ZDHHC8 ZEB1 ZFP3 ZFP36L2 ZFPM2 ZKSCAN4 ZMAT3 ZNF148 ZNF287 ZNF292 ZNF362 ZNF449 ZNF503 ZNF507 ZNF608 ZNF652 ZNF654 ZNF706 ZNRF3 ZXDA ZXDB ZXDC
Column: 41467_2019_8390_MOESM5_ESM.xlsx-TargetScan7-Unnamed_0
Caption: We had previously published that miR-1**2**  Supplementary Data 2

Genes (1056): AACS ABCG4 ABHD13 ABHD17A ABHD2 ABHD6 ABTB1 ACSL6 ACTN2 ACVR1 ACVR1C ADAM23 ADAMTS5 ADCY2 ADCY9 ADGRB3 ADO ADRB1 AGGF1 AGO1 AGO2 AGO3 AGO4 AGPAT3 AHCYL1 AHCYL2 AHNAK2 AHR AIDA AIFM2 AJUBA AKAP10 AKT2 ALDH1A2 ALPK3 ALX4 AMD1 AMER2 AMMECR1 ANGPTL2 ANKRD12 ANKRD13A ANKRD28 ANKRD33B ANKRD44 ANKRD52 ANO4 ANO8 AP1G1 AQP2 ARB2A ARF6 ARHGAP44 ARHGAP5 ARHGEF18 ARID4B ARK2C ARK2N ARMC1 ASH1L ASPH ASPNAT ASXL2 ATG14 ATG7 ATP10A ATP11A ATP1B1 ATP2B2 ATPAF1 ATXN1 ATXN1L ATXN7 AZIN1 B3GALNT2 B3GALT2 B4GALT5 BACH1 BACH2 BAG4 BAIAP2L1 BAZ1A BAZ2A BBX BCAP31 BCL11B BCL2L11 BCOR BCORL1 BDP1 BEND3 BICRAL BLOC1S5 BLZF1 BMP2K BMP7 BNIP2 BNIP3L BRD1 BSN BTAF1 C11orf87 C21orf91 C2CD4C C6orf47 CA7 CABLES2 CACFD1 CACNA1C CACNA1D CACNA1G CACNA1H CACNA1I CADM2 CADPS2 CALCOCO1 CALM3 CALN1 CAMK2A CAMKK2 CAPN2 CASTOR2 CBARP CBFA2T2 CCDC167 CCDC85C CCNG2 CCNI CCNY CCT6A CCZ1 CCZ1B CD2AP CD69 CDC37L1 CDC42 CDC42BPA CDC42EP2 CDCA7L CDH11 CDH12 CDK19 CELF2 CEND1 CEP63 CEP85L CERK CFL2 CHD1 CHD7 CHD9 CHGA CHIC1 CHIC2 CHM CHORDC1 CHRM2 CHST1 CHST10 CILK1 CLASP2 CLDN11 CLEC16A CLGN CNN2 CNOT6L CNST CNTN3 COL19A1 COL5A1 COPS2 CPD CPEB3 CPNE8 CPSF6 CREB5 CRKL CSDC2 CSE1L CSMD1 CSMD3 CSNK1A1 CSNK1G3 CTBP1 CTDSP2 CTDSPL CTSF CTTNBP2 CTTNBP2NL CUL3 CUL4A CXCL12 CXXC4 CYB5R4 CYSRT1 CYYR1 DAAM1 DAB2IP DAG1 DBN1 DCAF8 DCBLD2 DCDC2 DCHS2 DCLK2 DCP1A DCUN1D1 DCUN1D3 DDI2 DDX3X DENND11 DENND1A DENND4B DENND5B DESI1 DESI2 DEXI DFFB DGKG DHX40 DIP2C DIPK2A DIRAS1 DIRAS2 DMRT3 DMXL1 DNAJB1 DNAJB12 DNAJB5 DNAL1 DNMT3A DOK6 DPP8 DR1 DSCAML1 DSP DSTYK DTX2 DUS2 DUSP1 DUSP10 DUSP4 DUSP5 DUSP8 DVL2 E2F6 EBAG9 EDIL3 EFEMP2 EFNA2 EFNA3 EFNB2 EFR3A EGFR EHBP1L1 EIF1 EIF2S3 EIF4G2 ELAVL3 ELFN2 ELOVL1 ELOVL2 ELOVL6 EMCN EML3 EML6 EMSY EN2 ENHO ENTPD7 EPC2 EPHA5 EPHA7 EPHA8 EPS8 ERBB4 ERBIN ERG ESRRA ESRRG ETFB EVX2 EZH2 FAHD2A FAM117B FAM135B FAM167A FAM168A FAM184B FAM20C FAM221B FAM3C FAM76B FAM78A FAM81A FAT3 FBN2 FBXL17 FBXL7 FBXO32 FBXO33 FBXO41 FBXW7 FGB FGD4 FGF11 FHIP2B FHL3 FITM2 FKBP1A FKBP1C FKBP4 FLI1 FMC1-LUC7L2 FMNL2 FNBP1L FNDC5 FNIP1 FNIP2 FOXK1 FOXN3 FOXP1 FOXP4 FRMPD3 FRRS1L FRS2 FRY FSTL1 FURIN FUT9 FXYD6 FZD8 GABBR2 GABRA1 GALNT1 GAN GAREM1 GBP2 GCA GFPT1 GIGYF1 GINS2 GIPC1 GJC1 GLCE GLIS2 GLRA3 GNA13 GNAT1 GOLGA3 GORASP2 GPATCH8 GPCPD1 GPD2 GPR137B GPR137C GPR158 GPR180 GPR26 GPR88 GPRC5A GPRIN3 GRAMD2B GRAMD4 GREB1 GREM2 GRIA1 GRID2 GRIK3 GRIN2A GRIP1 GRM2 GRM5 GRM7 GSK3B GTPBP10 GUCY1A2 GXYLT1 H3-3B H3-5 HACL2 HCFC2 HCN2 HCRT HDX HECW2 HEG1 HERC3 HERPUD2 HEY2 HIC1 HIP1R HIVEP3 HK3 HLF HLTF HMBOX1 HMGN3 HNRNPA3 HNRNPDL HNRNPU HOXC4 HOXC8 HOXD10 HOXD11 HOXD12 HSPE1-MOB4 HTR2C HYCC2 HYPK IBTK ICMT IDE IDH1 IFT20 IFT56 IGFBP5 IGLON5 IKZF1 IKZF4 IMPA2 INAFM1 ING2 INPP5A INSL5 INSYN2B INTS2 IRS2 ITGA5 ITGA8 ITGA9 ITPRID2 JADE1 JADE2 JAG1 JAKMIP2 JDP2 JMY JPH2 KANK4 KAT2B KAT5 KCNA1 KCNA2 KCNAB3 KCNB1 KCNC1 KCNC3 KCND1 KCND2 KCNH1 KCNJ3 KCNMB2 KCTD12 KDM1A KDM2A KDM4A KDM5B KDM7A KIAA1671 KIAA1958 KIF3B KISS1 KIT KLF11 KLF12 KLF2 KLF4 KLHL15 KLHL17 KLHL28 KLHL3 KMT2A KPNB1 KRT1 LAPTM4B LATS2 LBH LBX1 LCOR LDLRAD4 LEMD2 LEMD3 LGI3 LHFPL2 LIMCH1 LINGO2 LMBR1L LMTK2 LONRF3 LRATD1 LRCH1 LRP12 LRRC10B LRRC20 LRRC4 LRRN3 LUC7L2 LURAP1L LUZP1 LUZP2 LZTS3 MAF MAFK MAML1 MAN2A1 MAP2K4 MAP3K1 MAP3K20 MAP4K2 MAPK10 MAPK1IP1L MAPKAPK2 MARCHF7 MARCHF8 MARCHF9 MARK1 MARK3 MBD2 MBD6 MBNL2 MBOAT2 MBTPS2 MED1 MED14 MEF2A MEGF11 MEGF9 METTL9 MGAT5B MGLL MGRN1 MIA3 MIER3 MIMS2 MINAR1 MITF MKRN2 MLXIP MOB4 MPC1 MPP1 MRGBP MSANTD2 MSI1 MSI2 MSRB3 MTA3 MTDH MTF1 MTMR4 MTUS2 MXD1 MYBPC3 MYO1B MYO1C MYO1D MYO1F NAA15 NAA25 NAB2 NABP1 NACC2 NAT10 NBEA NBEAL2 NCK1 NCKAP5 NCLN NCOA1 NCOA2 NCOA3 NDST1 NECAB3 NECAP1 NECTIN1 NEFH NEGR1 NETO1 NEUROD1 NEUROD2 NEUROD4 NF1 NFASC NFATC2 NFIA NFIB NFIX NFYB NHERF2 NIPA1 NIPAL1 NIPBL NKAIN1 NKAPD1 NKPD1 NLGN4X NOTCH1 NOVA1 NOVA2 NPC1 NR1H4 NR3C1 NREP NRG1 NRG2 NRG3 NRP1 NRXN1 NRXN3 NSF NSG1 NUCKS1 NUDCD3 NUTF2 NXT2 OGFRL1 OPCML OSBP2 OSBPL3 OSBPL8 OSER1 OSGEP OTUD4 OTUD7A OTUD7B OXR1 OXSR1 PAIP1 PAK3 PALM2AKAP2 PANX2 PAPLN PAQR3 PARP8 PAX5 PAXBP1 PCGF5 PCMTD1 PDCD6IP PDCL PDE10A PDE1B PDE3A PDE4A PDE4D PDE7A PDS5A PDZD2 PEX3 PGP PHACTR4 PHF20 PHF3 PHLDB2 PHTF2 PIAS2 PIAS4 PIK3CA PIK3R3 PIP4K2C PIP4P2 PIP5KL1 PITPNA PITPNM2 PKDCC PKN2 PLA2G15 PLCB1 PLD5 PLEKHA5 PLEKHA7 PLEKHB2 PLEKHG3 PLEKHO2 PLK2 PLPPR4 PLXDC2 PLXNA2 PLXNA3 PLXNB2 PMEPA1 POLR2C POU6F2 PPARGC1A PPARGC1B PPM1E PPP1CB PPP1R14B PPP1R16B PPP1R37 PPP1R9A PPP2R5C PPP4R2 PPP4R3A PPP5C PPP6C PPP6R2 PPTC7 PRADC1 PRDM1 PRDM16 PRKAA1 PRKAB1 PRKAB2 PRKAR2B PRKD3 PROX1 PRPF38B PRR16 PRRT4 PTBP1 PTCHD4 PTGES2 PTGFRN PTP4A3 PTPN2 PTPN4 PTPN5 PTPRD PTRH2 PURB PWWP2A PXN PYGO1 QKI QSER1 RAB11A RAB11B RAB9A RAC1 RALBP1 RANBP2 RANBP9 RAP2C RAPGEF5 RASGRF1 RASSF8 RAVER2 RBM24 RBM27 RBM41 RBMS3 RBPJ RCAN2 RCC1 RCN3 RCOR2 RELL2 REPS2 RETREG3 REXO1 RFX7 RGS6 RGS7BP RIC1 RIMKLB RIMS3 RIMS4 RMND5A RNF10 RNF141 RNF150 RNF152 RNF157 RNF180 RNF38 RNF39 RNF4 RORA RPGRIP1L RPL15 RPL37 RRAGD RREB1 RRM2B RWDD4 RYR2 RYR3 SAR1B SASH3 SBK1 SBNO1 SCN1A SCN1B SCN2A SCN8A SCRT1 SCRT2 SDR39U1 SELENOT SEPTIN3 SERBP1 SERP1 SESTD1 SETD1B SETD7 SEZ6L2 SFMBT2 SFPQ SFXN1 SFXN5 SGCG SGPL1 SGTB SH3BP5 SH3PXD2B SHANK2 SHC3 SHISA9 SHISAL1 SHOX SHROOM2 SIK1 SIK2 SIPA1L2 SIPA1L3 SIRT6 SKI SLAMF9 SLC12A2 SLC12A5 SLC12A6 SLC16A10 SLC17A6 SLC1A5 SLC22A23 SLC24A2 SLC24A3 SLC25A51 SLC30A4 SLC35A1 SLC35A4 SLC35E2B SLC39A13 SLC43A2 SLC44A1 SLC45A3 SLC46A3 SLC4A7 SLC5A7 SLC67A1 SLC6A1 SLC6A15 SLC6A17 SLC6A6 SLC6A8 SLC6A9 SLC8A1 SLC9A7 SLX4 SMARCA5 SMC6 SMURF1 SMURF2 SNAP91 SNN SNRK SNX25 SNX27 SOCS6 SORL1 SOX11 SOX6 SP1 SP4 SPATS2 SPHK2 SPMIP4 SPOCK2 SPRY3 SPTBN4 SPTLC2 SPTY2D1 SRC SRGAP3 SRPK2 SRPRA SRSF6 SS18 SSBP2 SSBP3 SSR1 SSX2IP ST13 ST18 ST3GAL3 ST6GAL2 STAC STK11 STK35 STK38 STK40 STRBP STRN STT3B STX17 STX1B STYX SUB1 SUGP2 SV2A SWT1 SYN3 SYNCRIP SYNDIG1 SYNJ1 SYT1 SYT7 SZRD1 TADA2B TAF12 TAFA5 TBC1D1 TBC1D12 TBC1D19 TBL1XR1 TBR1 TBX15 TBX3 TCF12 TCF3 TCF4 TDRD7 TEAD1 TECPR2 TEF TENT4A TESK2 TEX2 TEX44 TFAP2A TFAP2C THBS4 THNSL1 THRB TJP1 TLCD4 TMC7 TMED5 TMEM125 TMEM132B TMEM170B TMEM184A TMEM229B TMEM252 TMEM33 TMEM50B TMEM87B TMF1 TMX1 TNC TNIK TNRC6B TOP1 TOR1B TOX3 TPBGL TPCN1 TRAF3 TRAM2 TRIM33 TRIM67 TRIP12 TRMT6 TRMT9B TRPC3 TRPC4 TRPM3 TSC22D2 TSLIG3A TSN TSNAX TSPAN33 TSSK6 TTC28 TTC9 TULP4 TUT1 TWIST1 UBE2F UBE2G1 UBE2G2 UBE2H UBE2K UBE2W UBE2Z UBE3C UBN2 UBTD2 UBXN4 UGCG ULK2 UNC79 UPF2 USF2 USP28 USP30 USP36 USP38 USP45 USP46 VASH2 VAX1 VMA21 VPS37A VWA5B2 WBP1L WIF1 WNT2B WNT7A WWC1 WWP2 XKR7 XPO4 XRN1 XRRA1 YBX1 YBX3 YIPF6 YTHDC1 ZBTB18 ZBTB20 ZBTB21 ZBTB34 ZBTB37 ZBTB4 ZBTB47 ZBTB7A ZBTB7B ZC3H3 ZC3H6 ZCCHC2 ZDHHC21 ZDHHC3 ZDHHC5 ZFP36L2 ZFPM2 ZFYVE16 ZMAT4 ZMYND11 ZNF148 ZNF280C ZNF385A ZNF385B ZNF385D ZNF449 ZNF451 ZNF496 ZNF516 ZNF654 ZNF710 ZNF76 ZNF804A ZNF804B ZZEF1
Column: 41467_2019_8390_MOESM7_ESM.xlsx-TargetScan7-Unnamed_0
Caption: in epigenetic modifiers17, we investigated whether the other microRNAs of the neuronal cluster (i.e. miR-12**4**)  Supplementary Data 4

Paper: PMC6347618 (part 1 of 2)
